Paper: PMC4429616
Gene lists read by software from the paper's tables and supplementary files (Rummagene). Names were converted to human gene symbols, whatever the organism studied; row order is not kept.

Column: fgene-06-00163.nxml--Gene_name
Caption: between the P-values and the number of CpGs covering each gene (Spearman's correlation = 0.00**4**)  Top 20 genes in the list of DCGs with higher correlation in normal cancerNR2F2SMOC2SIM1TNFRSF25CXXC1RASA3MIR153-2TBX5PCDH8TMEM132DPADI2RASSF1PCDHB4ALPISCAF1ERMAPNUDT10CRABP2ADAMTS2
Genes (18): ARHGEF7, CACNA1H, CLCN7, DOK7, FLRT2, GNMT, GPT, IRX4, KNDC1, KRT85, LMF1, MUC5B, NARS1, NID2, OSBPL8, PXDNL, TRAP1, ZIC4

Column: fgene-06-00163.nxml--Gene_names
Genes (18): ADAMTS2, ALPI, CRABP2, CXXC1, ERMAP, NR2F2, NUDT10, PADI2, PCDH8, PCDHB4, RASA3, RASSF1, SCAF1, SIM1, SMOC2, TBX5, TMEM132D, TNFRSF25
